Paper: PMC8907571
Source: Rummagene, which extracts columns of genes from supplementary tables. Genes are given as human symbols even where the study used another organism, and not in the table's order.

Column: fendo-13-836527.nxml--Gene
Caption: have identified several genes associated with AAM, these results are similar to our studies (**Table 3**)  Previously reported significant AAM-related genesMEG3MAPK3ADCY3LIN28BBEGAINTRIM66RBM6SEC16BKLHDC8BPHF21AEEFSECOLFM2ECE2GNPDA2MSRACCDC65COG6INO80ENUCKS1PMS2P5RAB7L1STAG3L2TMEM180
Genes (20): SEC16B, KLHDC8B, RAB29, ECE2, COG6, SLC68A1, LIN28B, RBM6, ADCY3, PHF21A, INO80E, MAPK3, MSRA, EEFSEC, BEGAIN, GNPDA2, DRC2, NUCKS1, TRIM66, OLFM2
